Paper: PMC3669416 (part 6 of 10)
Source: Rummagene, which extracts columns of genes from supplementary tables. Genes are given as human symbols even where the study used another organism, and not in the table's order.

Column: pone.0064838.s001.xls-mHTT-AES
Genes (562): ABL1, ACTA2, AHR, AIMP2, AIRE, AKAP5, AKT1, AMBRA1, ANAPC7, ANTKMT, APAF1, APC, AR, ARAP1, ARHGAP17, ARHGDIA, ARID4A, ARIH2, ARR3, ARRB1, ARRB2, ATF2, ATF3, ATF4, ATG14, ATG3, ATM, ATXN1, ATXN3, ATXN7, AURKA, BABAM2, BACH1, BAG5, BANF1, BARD1, BAZ1B, BCL2, BCL2L1, BCL3, BCL6, BCR, BECN1, BID, BIN1, BIRC2, BRCA1, BRCA2, BRCC3, BRD4, C1QBP, CABIN1, CALM1, CAMK2A, CASP1, CASP10, CASP2, CASP3, CASP8, CBX5, CCNB1, CCNH, CCT5, CD4, CDC16, CDC20, CDC27, CDC42, CDC5L, CDC73, CDK1, CDK2, CDK4, CDK7, CDK8, CDK9, CDKN1A, CDKN2A, CEBPB, CFLAR, CHAF1A, CHD3, CHD4, CHEK1, CHEK2, CHUK, CIAO1, CIAO2B, COP1, COPS2, COPS5, CREB1, CREBBP, CRMP1, CSK, CSNK1A1, CSNK2A1, CSNK2A2, CSNK2B, CSTF2, CSTF2T, CTBP1, CTDP1, CTNNB1, CUL1, DAXX, DEDD, DHFR, DHX30, DHX58, DHX9, DNMT3B, DR1, E2F1, EDC4, EEF1A1, EEF1G, EGFL6, EGFR, EHBP1, EHMT1, EID1, EIF2AK2, EIF2S2, EIF3C, EIF4EBP1, EMD, EP300, EPAS1, EPS15, ERCC2, ESR1, ETV6, EWSR1, EZH2, EZR, FADD, FAF1, FAS, FBP1, FBXW7, FCHSD1, FEZ1, FMNL1, FOS, FOXO1, G3BP1, GADD45A, GAP43, GAPDH, GAS7, GATA1, GATA3, GIT1, GPS2, GRB2, GRB7, GSK3B, GTF2B, GTF2E1, GTF2E2, GTF2F1, GTF2H1, GTF2H4, GTF3C3, GTF3C5, H1-2, H2AC20, H2AX, H3-4, H3C1, H4C1, HABP4, HAP1, HBP1, HDAC1, HDAC2, HDAC3, HDAC4, HDAC5, HDAC7, HDAC9, HDGF, HERPUD1, HES1, HGS, HIP1, HIPK2, HLA-DRB3, HMGB1, HMGB2, HNF4A, HNRNPC, HNRNPK, HOXD12, HSF1, HSP90AA1, HSPA1A, HSPA4, HSPA5, HSPA8, HSPB1, HSPD1, HUWE1, IKBKB, IKBKG, IKZF2, IMMT, ING1, ING4, ING5, IRF7, IRF9, IRS1, ITCH, ITGA6, JUN, JUNB, KAT2A, KAT2B, KAT5, KLF5, KMT2A, KMT5A, KPNA2, KPNA4, KPNB1, LAMA4, LDB1, LIMK1, LMO2, LMO4, LRIF1, LYAR, MAGEA11, MAP1LC3A, MAP3K5, MAP4K2, MAPK1, MAPK14, MAPK3, MAPK8, MAPKAP1, MAPT, MBD2, MBD3, MBD3L1, MCM2, MDC1, MDM2, MDM4, MECP2, MED1, MED25, MEF2C, MEF2D, MEN1, MGMT, MLLT1, MLLT3, MMS19, MORF4L2, MRE11, MSH6, MSX1, MTA1, MTA2, MTOR, MTPN, MXD3, MYBL1, MYC, MYH9, MYOD1, N4BP2, NBN, NCOA1, NCOA2, NCOA6, NCOR1, NCOR2, NEDD8, NFKB1, NFKB2, NFKBIA, NFKBIE, NFYA, NFYC, NLK, NOC2L, NOD1, NOS3, NOTCH1, NPAS4, NPM1, NR0B2, NR1H2, NR1H3, NR3C1, NR4A1, NR5A1, NTRK1, OGA, ORC2, ORC6, PA2G4, PACSIN1, PACSIN2, PACSIN3, PARK7, PARP1, PAX6, PCBD1, PCK1, PCNA, PDGFRB, PDPK1, PDX1, PEX11A, PEX11B, PEX11G, PFDN1, PFN2, PHF1, PHF12, PIAS1, PIAS2, PIAS3, PIAS4, PIDD1, PIK3C3, PIK3CA, PIN1, PKM, PLCD1, PLCG1, PLK3, PML, POLR1G, POLR2A, POLR3C, POLR3F, PPARG, PPARGC1A, PPP1CA, PRKAA1, PRKAA2, PRKCA, PRKCZ, PRKDC, PRKG1, PRKN, PRLR, PRMT5, PRPF40A, PSIP1, PSMA1, PSMA3, PSMC2, PSMD11, PSMD12, PSMD2, PSMD4, PSME3, PTK2, PTPRA, PURA, QTRT1, RAC1, RAD1, RAD23A, RAF1, RALA, RALGDS, RAN, RAP1A, RB1, RBBP5, RBP1, RCHY1, REL, RELA, RGS2, RGS20, RICTOR, RIPK1, RNF146, RNF185, RNF20, RNF4, RPA1, RPA2, RPL23, RPLP1, RPS10, RPS6, RPS6KA5, RPS7, RPTOR, RUBCN, RUNX1, RUNX1T1, RUVBL1, RUVBL2, RXRA, RYK, S100A8, SAP18, SAP30, SAT1, SATB1, SENP3, SEPTIN5, SEPTIN8, SET, SETDB1, SFN, SFPQ, SH3GL3, SHC3, SIN3A, SIRT1, SIRT2, SKI, SLX1B, SMAD1, SMAD2, SMAD3, SMAD4, SMAD7, SMARCA2, SMARCA4, SMARCA5, SMARCAD1, SMARCB1, SMARCC1, SMARCC2, SMARCE1, SMC1A, SMC3, SMN1, SMURF1, SNAPC2, SNCA, SNU13, SNURF, SNW1, SOX10, SOX2, SP1, SP4, SPTBN1, SRC, SREBF1, SREBF2, SRRM1, SRRM2, STAT1, STAU1, STIM2, STIP1, STUB1, SUB1, SUMO1, SUMO2, SUMO4, SUPT3H, SUZ12, SYNE2, SYT11, SYVN1, TAB2, TADA2A, TADA3, TAF1, TAF12, TAF1A, TAF1C, TAF1D, TAF3, TAF4, TAF5, TAF7, TARBP2, TARDBP, TBK1, TBP, TCEA1, TCF3, TCF4, TERF1, TERF2, TFAP2A, TFDP1, THRA, THRB, TK1, TLE1, TNFRSF1A, TNNT1, TNNT3, TOLLIP, TOP1, TOP2A, TOPORS, TP53, TP53BP1, TP73, TRAF1, TRAF2, TRAF6, TRIM27, TRIM28, TRIP13, TRMT11, TRRAP, TSC22D3, TSG101, TTK, TUBA1A, UBC, UBE2E2, UBE2I, UBE2L3, UBE2N, UBE3A, UBQLN1, UCHL5, UHRF2, UIMC1, UNC119, USF1, USP11, USP20, USP22, USP7, VAV1, VDR, VHL, VIM, WDR33, WDR5, WDR62, WIPF1, WRN, WWOX, XIAP, XPC, XRCC1, XRCC5, XRCC6, YBX1, YWHAE, YWHAQ, YWHAZ, YY1, ZBTB16, ZBTB7A, ZBTB7B, ZEB1, ZHX1, ZMYND11

Column: pone.0064838.s001.xls-mHTT-HOXD8
Genes (556): ACACA, ACTC1, ADD1, AHR, AIRE, AKAP8L, AKT1, ANAPC2, ANTKMT, ANXA7, APP, AR, ARAP1, ARHGAP17, ARHGDIA, ARHGEF6, ARID2, ARNT, ARRB1, ARRB2, ASAP1, ASF1A, ATF2, ATF6, ATG14, ATG7, ATM, ATP5MF, ATR, ATXN7, AURKA, AURKB, AXIN1, BABAM2, BACH1, BAG1, BAIAP2L1, BANF1, BARD1, BCL2L1, BCL6, BECN1, BIN1, BIRC2, BLM, BRCA1, BRCA2, BRCC3, BTRC, CABLES2, CALCOCO1, CALM1, CASP1, CASP10, CASP14, CASP2, CASP3, CASP8, CASP8AP2, CASP9, CBL, CBX5, CCNA1, CCNA2, CCND1, CCNE1, CCT5, CDC16, CDC20, CDC27, CDC73, CDK1, CDK2, CDK4, CDK7, CDK8, CDK9, CDKN1A, CDKN2A, CDKN2C, CEBPB, CEBPZ, CFLAR, CHAF1A, CHD1L, CHD3, CHD4, CHEK2, CHUK, CIC, COIL, COP1, COPB2, COPS2, COPS5, COX17, COXFA4L2, CPSF6, CREB1, CREBBP, CRMP1, CRX, CSNK2A1, CSNK2B, CSTF2T, CTDP1, CTNNB1, CTTN, CUL1, CUX1, DAXX, DCTN1, DDX5, DEAF1, DEDD2, DHX58, DHX9, DNAJA1, DNAJB6, DNAJC13, DNM1L, DNM2, DNMT1, DNMT3B, DPF2, DPPA4, DZIP3, E2F1, E2F3, E2F4, E4F1, EEF1A1, EEF1G, EGFR, EID1, EIF2AK2, EIF3C, EIF6, ELL3, EP300, EPS15, ERCC3, ESR1, ESR2, ESRRA, ETS1, EZH2, EZR, FADD, FAS, FASLG, FBXW7, FEZ1, FKBP1A, FKBP4, FOS, FOXO3, FUS, G3BP2, GABARAPL1, GADD45A, GADD45G, GAPDH, GAS7, GIT1, GPR37, GRB2, GRIN2B, GSK3B, GSPT1, GTF2A1, GTF2B, GTF2E1, GTF2F1, GTF2H4, GTF3C4, GTF3C5, GTPBP4, H1-2, H2AC20, H2AX, H3-3A, H3-4, H3C1, H4C1, HAP1, HBP1, HDAC1, HDAC2, HDAC3, HDAC4, HDAC5, HDAC7, HDGF, HGS, HIC1, HIF1A, HIPK3, HLA-DRB4, HMGA1, HMGB1, HMOX2, HNF4A, HOXD4, HSF1, HSP90AA1, HSPA4, HSPA5, HSPA8, HSPA9, HSPB1, HSPD1, IFRD1, IKBKB, IKBKG, IMMT, ING5, IQGAP1, IRF2, IRF9, ITCH, JUN, KAT2A, KAT2B, KAT5, KAT7, KAT8, KDM1A, KDM5A, KHDRBS1, KLHL42, KMT2A, KPNA2, KPNA4, KPNB1, L3MBTL1, LAMTOR5, LMO4, LRIF1, LRPAP1, LRPPRC, LYAR, MAGEA11, MAGED1, MAML1, MAP1LC3A, MAP1LC3B, MAP3K14, MAP3K5, MAPK1, MAPK14, MAPK8, MAPT, MATR3, MBD3, MCM2, MDC1, MDM2, MDM4, MECP2, MED1, MED21, MEF2C, MEF2D, MEN1, MGMT, MKX, MLLT1, MLLT3, MORF4L1, MTA1, MTA2, MTOR, MYB, MYBL2, MYC, MYCN, MYL9, MYOG, NBN, NCF4, NCOA1, NCOA3, NCOA6, NCOR1, NCOR2, NDRG1, NDUFB9, NEB, NEDD8, NEUROG1, NFKB1, NFKB2, NFYA, NFYB, NFYC, NGFR, NKRF, NKX2-2, NKX3-1, NONO, NOP53, NPAS2, NPAT, NPM1, NR0B2, NR1H3, NR1H4, NR2E1, NR2E3, NR3C1, NTRK1, NUB1, NUCLEOLIN, NUDT21, NUP98, OPTN, ORC3, OTUB1, PA2G4, PACSIN1, PACSIN2, PACSIN3, PAPOLG, PARP1, PAX3, PBX1, PCK1, PCNA, PDK1, PDLIM7, PDX1, PELP1, PFDN1, PGR, PIAS1, PIAS2, PIAS3, PIAS4, PIDD1, PIK3R4, PIN1, PKM, PLAT, PLCG1, PML, PMVK, POLR2A, POT1, POU2F1, PPARGC1A, PPP1CA, PPP2R2A, PQBP1, PRKCA, PRKCI, PRKCZ, PRKDC, PRKN, PSMA3, PSMC2, PSMC3, PSMD10, PSMD11, PSMD2, PSMD4, PSME3, PTK2, PTPRO, QRICH2, RAC1, RAD23A, RAD51, RAF1, RAP1A, RARA, RASA1, RB1, RBBP4, RBBP7, RBM39, RCC1, REL, RELA, RGS20, RHOA, RICTOR, RIPK1, RLIM, RNF185, RNF20, RNF43, RPA2, RPL5, RPP14, RPS10, RPS8, RRAS2, RRN3, RRP8, RUNX1, RUNX1T1, RUNX2, RUVBL2, SAP130, SAP25, SAP30, SAT1, SEPTIN5, SERPINH1, SETDB1, SF3B1, SFN, SFPQ, SH3GL2, SH3GL3, SH3KBP1, SIN3A, SIN3B, SIRT1, SIRT3, SKI, SKIL, SKP2, SMAD2, SMAD3, SMAD4, SMARCA2, SMARCA4, SMARCA5, SMARCAD1, SMARCB1, SMARCC1, SMARCC2, SMARCE1, SMC1A, SMC3, SMN1, SMURF1, SNCA, SND1, SNW1, SP1, SP4, SPI1, SPIB, SRC, SREBF2, SRF, SRRM2, STAT1, STAT3, STAT6, STUB1, SUB1, SUMO1, SUMO2, SUMO4, SUPT3H, SUV39H1, SYN1, SYNJ1, SYVN1, TADA2A, TAF1, TAF10, TAF11, TAF12, TAF13, TAF1A, TAF1B, TAF1D, TAF2, TAF5, TAF6, TAF7, TAF8, TAF9, TBK1, TBL1X, TBP, TBPL1, TBX21, TELO2, TEP1, TERF1, TERF2, TERT, TGIF1, TGM2, THAP12, THRA, THRB, TLE1, TNFAIP3, TNFRSF10A, TNFRSF1A, TOE1, TOLLIP, TOMM20, TOP1, TOPORS, TP53, TP73, TRAF1, TRAF2, TRAF6, TRIM24, TRIM28, TRIM63, TRIP4, TRRAP, TSC1, TSG101, TTI1, TUBA1A, UBC, UBE2I, UBE2L3, UBE2L6, UBE2N, UBQLN1, UBR5, UCHL5, UFD1, UHRF2, UIMC1, UNC119, USF1, USF2, USO1, USP2, USP20, USP22, USP25, USP42, VAV1, VDR, VHL, VIM, WDR48, WDR5, WRN, WWOX, XIAP, XPC, XRCC5, XRCC6, YWHAE, YWHAQ, YWHAZ, YY1, ZBTB16, ZEB1, ZHX1, ZNF24

Column: pone.0064838.s001.xls-mHTT-HSPA8
Genes (514): AATF, ABCD4, AHR, AIFM1, AIRE, AKT1, ANAPC5, ANAPC7, ANXA1, ANXA7, APC, AR, ARL15, ARRB1, ARRB2, ATF6, ATG3, ATR, ATXN3, AXIN1, BAK1, BANF1, BARD1, BCL2L1, BCL3, BCL6, BECN1, BHLHE41, BIRC2, BIRC5, BLM, BRCA1, BRCA2, BRCC3, BRD4, BRF2, BTAF1, BTRC, CABIN1, CALM1, CAMK2A, CASP10, CASP14, CASP2, CASP3, CASP8, CBFA2T2, CBL, CBX5, CCDC14, CCNC, CCNE1, CD4, CDC16, CDC27, CDC37, CDC5L, CDC6, CDC73, CDK1, CDK2, CDK4, CDK7, CDK8, CDK9, CDKN1A, CDKN2A, CEBPB, CFLAR, CHAF1A, CHD3, CHD4, CHUK, CIAO1, COPS2, CRADD, CREB1, CREBBP, CSNK2A1, CSNK2A2, CSNK2B, CTBP1, CTCF, CTNNB1, CTTN, CUL1, CYFIP2, DAXX, DDB2, DDX17, DDX5, DEAF1, DEDD, DEK, DHX58, DHX9, DICER1, DNAJA1, DNAJB1, DNM1, DNMT1, DOT1L, DPF2, DYNC1H1, DZIP3, E2F1, E2F4, EEF1A1, EEF1G, EGFR, EHMT2, EIF2AK2, EIF3B, EIF3C, EIF3E, EIF4EBP1, ELF3, EP300, EPAS1, ESR1, ESR2, ESRRG, ETS1, EWSR1, EZH2, EZR, FAF1, FASLG, FBXO42, FCHSD1, FMNL1, FOS, FUS, G3BP1, G3BP2, GAPDH, GAS7, GATA1, GATA4, GIT1, GLI3, GNL3, GPR37, GRB2, GSK3B, GSPT1, GTF2B, GTF2E2, GTF2F1, GTF2F2, GTF2H1, GTF3C3, GTF3C4, GTF3C5, H1-2, H2AC20, H2AX, H3-4, H3C1, H3C6, H4C1, HAP1, HDAC1, HDAC2, HDAC3, HDAC4, HDAC5, HDAC7, HDAC9, HDGF, HERPUD1, HES1, HLA-DRB5, HMGB1, HMGB2, HNF4A, HNRNPC, HOXD12, HOXD4, HSF1, HSP90AA1, HSPA1A, HSPA4, HSPA5, HSPA8, HSPA9, HSPD1, HTR2C, IFNAR2, IKBKB, IKBKG, IKZF3, ILF3, IMMT, ING1, IQGAP1, IRS1, ITCH, JUN, KAT2A, KAT2B, KAT5, KAT6A, KAT7, KDM1A, KHDRBS1, KIAA0408, KLHL42, KPNA3, KPNB1, LIG3, LMO4, LRIF1, LUC7L, MAFK, MAGEA11, MAP1LC3A, MAP1LC3B, MAP3K5, MAPK14, MAPK3, MAPK9, MAPKAP1, MAPT, MAVS, MBD2, MBD3, MCM2, MDM2, MED1, MED17, MEF2D, MEN1, MNAT1, MORF4L2, MRE11, MTA1, MTA2, MTOR, MXD1, MYB, MYBL2, MYC, MYOD1, NAGK, NBN, NCOA2, NCOA3, NCOA6, NCOR1, NCOR2, NDN, NDRG1, NEDD8, NEUROG1, NFATC2, NFKB1, NFYB, NFYC, NGFR, NKRF, NKX3-1, NLK, NLRC4, NOC2L, NOD1, NPM1, NR1H2, NR1H4, NR2F1, NR3C1, NRBF2, NUCLEOLIN, NUDT21, OTUB1, OTUD5, PA2G4, PABPC4, PACSIN2, PACSIN3, PAFAH1B3, PAK1, PAM, PAPOLG, PARP1, PBX1, PCDHA4, PCK1, PCNA, PDPK1, PGR, PIAS1, PIAS2, PIAS4, PIDD1, PIN1, PML, PNRC2, POLR2A, POLR3F, POT1, POU2F1, POU3F2, PPARG, PPARGC1A, PPP1CA, PPP2R5A, PPP4C, PQBP1, PRDX1, PRKAA1, PRKCZ, PRKDC, PRKN, PRMT1, PRMT5, PRPF40A, PSIP1, PSMA3, PSMC3, PSMC5, PSMD11, PTEN, PTK2, PTTG1, RAC1, RAD51, RALA, RALBP1, RANBP2, RAP1A, RARA, RB1, RBBP4, RBBP5, RBBP7, RBM39, RCHY1, REL, RELA, RELB, REST, RFC1, RICTOR, RIPK1, RNF146, RNF185, RNF4, RPA1, RPA2, RPLP1, RPS10, RPS6KA1, RPS6KB1, RPS7, RPTOR, RUBCN, RUNX1, RUVBL2, RXRA, RYK, S100A8, SAP130, SAP25, SAP30, SATB1, SEPTIN8, SERPINH1, SETDB1, SF1, SF3B1, SFN, SFPQ, SH3GL3, SH3KBP1, SIN3A, SIN3B, SIRT1, SIRT2, SIRT3, SKI, SLC6A3, SMAD1, SMAD2, SMAD3, SMAD4, SMARCA2, SMARCA4, SMARCAD1, SMARCB1, SMARCC1, SMARCC2, SMARCE1, SMC3, SMN1, SND1, SOX2, SP1, SP3, SPAG9, SPI1, SPIB, SRC, SREBF1, SRF, SRRM1, SRRM2, SRSF10, SS18L1, STAG1, STAT1, STAT6, STAU1, STUB1, STX5, SULT1E1, SUMO1, SUMO2, SUMO4, SUPT3H, SUV39H1, SUZ12, SYK, SYN1, TADA2A, TAF10, TAF12, TAF1A, TAF1C, TAF1D, TAF3, TAF4, TAF5, TAF6, TAF7, TAF9, TAL1, TARBP2, TBK1, TBP, TBPL1, TCF3, TCF4, TDG, TELO2, TERF1, TERF2, TFAP2A, TGM2, TK1, TLE1, TLX3, TNFRSF10B, TNFRSF1A, TOLLIP, TOMM20, TOP1, TOP2A, TOPORS, TP53, TP73, TRAF2, TRAF6, TRIM24, TRIM28, TRIM32, TSC1, TSC22D3, TTI1, UBC, UBE2E2, UBE2I, UBE2J1, UBE2L3, UBE2L6, UBE2N, UBE3A, UBE4B, UBQLN1, UBR5, UCHL5, UHRF2, UIMC1, UNC119, USF1, USO1, USP11, USP22, USP7, UTP14A, VAV1, VDR, VHL, VIM, WDR33, WDR48, WDR5, WIPF1, WRN, WWOX, XIAP, XPC, XRCC1, XRCC4, XRCC5, XRCC6, YBX1, YWHAQ, YWHAZ, YY1, ZBTB16, ZEB1, ZHX1, ZMYM2

Column: pone.0064838.s001.xls-mHTT-CSNK1A1
Genes (484): ABCD4, ABL1, ACACA, ADD1, AGO2, AHR, AIFM1, AIMP2, AKIP1, ANAPC5, ANAPC7, ANKRD2, ANKRD24, ANXA7, APBB1IP, APC, AR, ARAP1, ARHGDIA, ARID4A, ARNT, ARRB1, ARRB2, ATF3, ATG7, ATM, ATXN3, AXIN1, BACH1, BAIAP2L1, BANF1, BARD1, BAX, BAZ1B, BCAP31, BCL2, BCL2L1, BCL3, BCL6, BECN1, BID, BIRC2, BIRC5, BRCA1, BRD2, BRD8, BRF1, BTRC, CALM1, CAMK2A, CAMKK2, CARM1, CASP1, CASP10, CASP2, CASP3, CASP7, CASP8, CBL, CBX5, CCNB1, CCND1, CCNE1, CD4, CDC16, CDC27, CDC5L, CDH1, CDK4, CDK5, CDK5RAP2, CDK7, CDKN1A, CDKN2A, CEBPB, CEBPZ, CFLAR, CHAF1A, CHD1L, CHD3, CHD4, CHUK, COPS2, COPS5, CREB1, CREBBP, CSK, CSN2, CSNK2A1, CSNK2A2, CSNK2B, CTBP1, CTNNB1, CUL1, CYFIP2, DBNL, DDX17, DDX5, DEAF1, DEDD2, DHFR, DHX30, DHX9, DLG4, DLX2, DNAJB1, DNM1, DNM2, DNMT1, DPPA4, DST, DVL2, E2F1, E2F3, EDF1, EEF1A1, EEF1G, EGFR, EGR1, EIF2AK2, EIF3B, EIF3C, EIF3E, EIF3F, EIF4EBP1, EMD, EP300, EPAS1, EPS15, ERCC2, ERCC3, ESR1, ESR2, ESRRA, ETS1, ETS2, ETV6, EWSR1, EZH2, EZR, FADD, FAS, FASLG, FBP1, FBXW7, FOS, FOXO1, FTH1, FZD7, G3BP1, GABBR2, GADD45G, GAP43, GAPDH, GATA1, GIT1, GOT2, GRB2, GSK3B, GTF2B, GTF2E2, GTF3C2, H2AX, H3-3A, H3-4, H3C1, H4C1, H4C16, HAP1, HCFC1, HDAC1, HDAC2, HDAC3, HDAC4, HDAC5, HDAC7, HDAC9, HDGF, HGS, HIC1, HMGA1, HMGB1, HNRNPK, HOXB1, HOXD8, HSF1, HSP90AA1, HSPA13, HSPA4, HSPA5, HSPA8, HSPA9, HSPD1, ID2, IFT57, IKBKB, IKBKG, IKZF1, ILF2, ILF3, IMMT, ING1, IRF3, IRF5, IRF8, ITCH, JUN, JUNB, KAT2A, KAT2B, KAT5, KAT6A, KAT7, KAT8, KCTD17, KDM1A, KDM5A, KHDRBS1, KIAA0408, KLF8, KLHL42, KMT2A, KPNA3, KPNA4, KPNB1, LDB1, LMO2, LMO4, LRIF1, MAF, MAP1LC3B, MAP3K14, MAP3K5, MAPK1, MAPK8, MAPK9, MAPKAP1, MBD3, MBD3L1, MDM2, MECOM, MED1, MED17, MEF2D, MGMT, MLF2, MLST8, MNAT1, MPP3, MSH2, MSN, MSX1, MTA1, MTOR, MYB, MYBL2, MYC, MYCN, MYOG, NBN, NCOA2, NCOA3, NCOR1, NCOR2, NDRG1, NDUFB9, NEDD8, NFE2L2, NFKB1, NFYA, NFYB, NFYC, NLRC4, NOL7, NPM1, NR0B2, NR1H2, NR2E3, NR3C1, NR4A2, NTRK1, NUCLEOLIN, OPTN, ORC4, OTUB1, OTUD1, P4HB, PACSIN1, PACSIN3, PAFAH1B3, PAK1, PARK7, PCBD1, PCK1, PCM1, PCNA, PDCD2, PECAM1, PELP1, PGR, PHB1, PIAS4, PIDD1, PLCG1, PLD2, PML, PMVK, POLR2A, POU2F2, POU3F2, POU5F1, PPP1CA, PRDX1, PRKAA1, PRKAA2, PRKCA, PRKN, PRKRA, PRMT1, PSMC5, PSMD10, PSMD11, PSMD12, PSMD2, PSMD4, PTEN, PTK2, RAC1, RAF1, RAI1, RARA, RB1, RB1CC1, RBBP4, RBBP7, RBM39, RBP1, RBPJ, RCC1, RCHY1, REL, RELA, RFC1, RHEB, RICTOR, RIPK1, RPA2, RPL11, RPL5, RPS10, RPS3, RPS6KA1, RPS6KA5, RUBCN, RUNX1, RUNX2, RUVBL1, RUVBL2, RXRA, SERBP1, SET, SETDB1, SF1, SFPQ, SH3GL2, SIN3A, SIRT1, SKIL, SKP2, SLC27A4, SLX1B, SMAD1, SMAD2, SMAD3, SMAD4, SMARCA2, SMARCA4, SMARCA5, SMARCAD1, SMARCB1, SMARCC1, SMARCC2, SMARCE1, SMC1A, SMC3, SMN1, SNAPIN, SNCAIP, SND1, SNIP1, SOX2, SP1, SPI1, SQSTM1, SREBF1, SREBF2, SRF, SRRM1, SRRM2, SS18L1, STAT1, STAT3, STUB1, SUMO1, SUMO2, SUMO4, SUPT3H, SUV39H1, SYN1, SYT1, TAF10, TAF11, TAF13, TAF15, TAF1B, TAF3, TAF5L, TAF7, TAF7L, TAF9, TAL1, TARDBP, TBP, TBPL1, TCF7L2, TELO2, TERF1, TERF2, TFAP2A, TGM2, THRA, TK1, TLE1, TMPO, TNFRSF1A, TOLLIP, TP53, TP53BP1, TP73, TRAF2, TRAF6, TRIM27, TRIM28, TRIM32, TRPV1, TRRAP, TSG101, TTK, TUBA1A, TXN, UBC, UBE2E2, UBE2I, UBQLN1, UBTF, UCHL1, UFD1, UIMC1, UNC119, USF1, USF2, USP16, USP7, VAV1, VHL, VIM, WAS, WDR48, WDR5, WIPF1, WWOX, XIAP, XPC, XRCC5, XRCC6, XRN2, YWHAE, YWHAQ, YWHAZ, YY1, ZBTB16, ZBTB4, ZHX1, ZNF24

Column: pone.0064838.s001.xls-mHTT-TLE1
Genes (491): ABL1, ACTA2, ADH5, AKT1, ANTKMT, ANXA7, AR, ARHGAP17, ARNT, ARRB1, ATF1, ATF2, ATF4, ATF7IP, ATM, ATR, BABAM2, BAG2, BANF1, BARD1, BAX, BAZ1A, BAZ1B, BCL2L1, BCL3, BCL6, BID, BIN1, BIRC2, BIRC5, BRCA1, BRD4, BTBD2, BTRC, C1QBP, CABLES2, CALM1, CAMK2A, CAMK2G, CARM1, CASP14, CASP2, CASP4, CASP8, CASP9, CBFA2T2, CBL, CCDC106, CCNA2, CCNB1, CCND1, CCNE1, CCT5, CD4, CDC27, CDC37, CDC42, CDK1, CDK2, CDK4, CDK7, CDK9, CDKN1A, CDKN2A, CEBPB, CHD3, CHD4, CHD8, CHEK2, CLINT1, CLOCK, CLU, COP1, COPB2, COPS2, COPS5, CPSF1, CPSF2, CREB1, CREBBP, CRMP1, CSNK2A1, CSNK2A2, CSNK2B, CSTF2, CTBP1, CTNNB1, CTTN, CUL1, CYFIP2, DAXX, DBNL, DCTN1, DDB2, DDX17, DDX21, DEAF1, DEDD2, DHX9, DNAJA1, DNAJB1, DNAJC13, DNM2, DNMT1, DNMT3B, DVL2, E2F1, E2F3, E4F1, EDF1, EEF1A1, EEF1G, EEF2, EHMT1, EHMT2, EIF2AK2, EIF3C, EIF3E, EIF3F, ELL, EMD, EP300, EPAS1, ERCC3, ERH, ESR1, ESRRG, ETV6, EZH2, FADD, FAS, FASLG, FBXO11, FEZ1, FGFR1, FKBP4, FKBP8, FOXO3, FUS, G3BP1, GABARAPL1, GADD45G, GAPDH, GATA1, GATA4, GRB2, GSE1, GSK3B, GTF2B, GTF2E1, GTF2H1, GTF2H4, GTF2I, GTF3C2, GTF3C3, GTF3C4, H2AX, H3-3A, H3-4, H3C1, H3C6, H4C1, H4C16, HAP1, HCFC1, HDAC1, HDAC2, HDAC3, HDAC4, HDAC5, HDGF, HERC2, HEY2, HGS, HIPK1, HLA-DRA, HMGB1, HMGB2, HNF4A, HNRNPC, HNRNPK, HOXA9, HOXD8, HSF1, HSPA1A, HSPA1L, HSPA4, HSPA8, HSPB1, HSPD1, HUWE1, IGF1R, IKBKB, IKBKG, IKZF1, IKZF3, ILF3, IMMT, ING1, ING2, ING4, ING5, IQGAP1, IRF3, IRF8, ITCH, JADE2, JUN, JUNB, KAT2A, KAT2B, KAT5, KAT7, KAT8, KCTD17, KDM1A, KLF1, KLF13, KLF4, KLF6, KMT2A, KPNA2, KPNA3, KPNA6, KRAS, L3MBTL1, LAMA4, LMO4, LRIF1, LUC7L, MAF, MAGEA11, MAGED1, MAP3K14, MAP3K5, MAPK1, MAPK14, MAPT, MBD3, MDM2, MED1, MED17, MGMT, MLF2, MLLT3, MORF4L1, MORF4L2, MRE11, MSH2, MSH6, MSN, MTA1, MTOR, MXD1, MYBL2, MYC, NCOA1, NCOA2, NCOA3, NCOA6, NCOR1, NCOR2, NEDD8, NFATC2, NFKB1, NFKB2, NFKBIE, NFYA, NGFR, NONO, NOTCH1, NR0B2, NR1H2, NR1H3, NR3C1, NR4A1, NTRK1, NUCLEOLIN, OGT, OTUB1, OTUD5, PA2G4, PACSIN2, PARP1, PCK1, PCNA, PDK1, PDPK1, PECAM1, PELP1, PGR, PIAS3, PIDD1, PIK3R4, PIN1, PLCG1, PML, PNP, POLR2A, POU3F2, POU3F4, POU5F1, PPARGC1A, PPP1CA, PRDX1, PRKAA1, PRKAA2, PRKCA, PRKCD, PRKDC, PRKN, PRKRIP1, PRMT1, PSEN1, PSIP1, PSMA1, PSMA3, PSMA4, PSMC5, PSMD4, PTEN, PTK2, PTTG1, PYGO2, RAD23B, RAF1, RAI1, RALA, RAN, RANBP2, RARA, RB1, RBBP4, RBBP7, RBM39, RCC1, RCHY1, REL, RELA, RER1, RFC1, RHOA, RNF43, RPA1, RPA2, RPL23, RPS3, RPS6, RPS6KB1, RTL5, RUNX1, RUNX1T1, RUNX2, RUVBL1, RXRA, S100A8, SAP30, SAP30L, SENP3, SERPINH1, SET, SETDB1, SF1, SFN, SFPQ, SH3GL1, SHC3, SIN3A, SIN3B, SIRT1, SKI, SMAD2, SMAD3, SMAD4, SMARCA2, SMARCA4, SMARCA5, SMARCAD1, SMARCB1, SMARCC1, SMARCE1, SMURF1, SNCA, SND1, SNW1, SOX10, SP1, SP3, SP4, SPAG9, SPTBN1, SQSTM1, SRC, SREBF2, SRSF5, SS18L1, STAT1, STAT2, STAT3, STAT6, STAU2, STUB1, SUMO1, SUMO2, SUMO4, SUPT3H, SUPT7L, SUV39H1, SUZ12, SYK, SYNJ1, SYVN1, TAB2, TADA2A, TADA3, TAF1, TAF10, TAF11, TAF12, TAF13, TAF15, TAF1C, TAF1D, TAF4, TAF5, TAF7, TAF8, TAF9, TAL1, TBP, TBPL2, TCF12, TCF3, TERF1, TERF2, TERT, THRA, THRB, TK1, TLE1, TMCO6, TNFRSF10A, TNFRSF10B, TNFRSF1A, TNNT1, TOP2A, TOPORS, TP53, TP73, TRAF1, TRAF6, TRERF1, TRIP4, TRPV6, TRRAP, TSC1, TTK, UBC, UBE2A, UBE2E2, UBE2I, UBE3A, UBTF, UIMC1, UNC119, USF1, USF2, USP20, USP22, USP7, UTP14A, VAV1, VDR, VIM, WASL, WBP4, WDR48, WDR5, WIPF1, WWOX, XIAP, XRCC1, XRCC5, XRCC6, YBX1, YWHAQ, YWHAZ, ZHX1, ZMYM2, ZNF668, ZNHIT1

Column: pone.0064838.s001.xls-mHTT-PGR
Genes (457): ABCA1, ABL1, AIFM1, AKT1, APC, APTX, AR, ARHGAP29, ARHGDIA, ARL15, ARL3, ARR3, ARRB2, ASF1A, ATF4, ATF7IP, ATM, ATR, ATXN7, AURKB, BABAM2, BAG1, BANF1, BAZ1A, BCL2, BCL2L1, BCL6, BCOR, BIRC2, BRCA1, BRCA2, BTRC, CALM1, CAMK2A, CARM1, CASP10, CASP2, CASP3, CASP7, CASP8AP2, CASP9, CBL, CBLC, CBX5, CBX8, CCDC14, CCNA2, CCND3, CCT5, CD4, CD99, CDC20, CDC37, CDC42, CDC73, CDH1, CDK1, CDK2, CDK4, CDK9, CDKN1A, CDKN2A, CEBPZ, CFAP263, CFLAR, CHAF1A, CHD3, CHD4, CLINT1, CLU, CMYA5, CPSF6, CREB1, CREBBP, CSK, CSN2, CSNK2A1, CSNK2A2, CSNK2B, CTBP1, CTNNB1, CUL1, DACH1, DAXX, DCTN1, DDB2, DDX17, DDX21, DNAJB1, DNM1, DNMT3B, DOT1L, DRAP1, DVL1, DVL2, E2F1, E2F3, E2F4, EEF1A1, EEF1G, EEF2, EGFR, EHMT2, EIF3B, EIF6, ELL, EMD, EP300, ERCC3, ESR1, ETS1, EWSR1, EZH2, FADD, FANCC, FASLG, FEZ1, FOXO4, GABPA, GAPDH, GATA3, GATA4, GIT1, GRB2, GRIP1, GSK3B, GSTP1, GTF2B, GTF2E2, GTF2F1, GTF2F2, GTF2H1, GTF3C3, GTF3C4, H1-2, H2AC20, H2AX, H3C1, H3C6, H4C1, HAP1, HCFC1, HDAC1, HDAC2, HDAC3, HDAC4, HDAC5, HDAC7, HDGF, HES6, HIC1, HIPK2, HMGA1, HMGB1, HNF4A, HNRNPK, HOXB1, HSF1, HSP90AA1, HSPA1A, HSPA1L, HSPA4, HSPA8, ID2, IGF1R, IKBKG, IKZF4, IMMT, ING2, ING5, INSIG2, IRF1, JUNB, KANSL1, KAT2A, KAT2B, KAT5, KCTD17, KDM5C, KHDRBS1, KIF1B, KLF5, KMT2A, KPNA2, KPNB1, LAMTOR5, LIG4, LMO4, LRPPRC, MAGED1, MAP3K14, MAPK1, MAPK14, MAPK8, MAPKAP1, MBD3, MCM2, MDC1, MDM2, MED21, MGMT, MLF1, MLLT1, MORF4L1, MORF4L2, MRE11, MSH6, MSN, MTA2, MXD1, MYC, MYOD1, NBN, NCOA1, NCOA3, NCOA6, NCOR1, NCOR2, NDRG1, NEDD8, NFKB1, NFKB2, NFKBIA, NFYA, NFYB, NFYC, NKX2-1, NKX3-2, NLK, NLRP1, NONO, NPM1, NR0B2, NR1H4, NR2E1, NR3C1, NR4A1, NTRK1, NUP98, OGT, OTUB1, OTUD1, PACSIN1, PACSIN3, PAFAH1B3, PAK1, PAPOLA, PARP1, PCBD1, PCK1, PCNA, PDGFRB, PDPK1, PEA15, PIK3CA, PIN1, PLCG1, PLD2, PML, PNRC2, POLR2B, POT1, POU2F1, POU5F1, PPARG, PPARGC1A, PPP1CA, PRAM1, PRKCA, PRKCD, PRKN, PRMT1, PRPF40A, PRR5, PSEN1, PSMA3, PSMC2, PSMC5, PSMD2, PSMD4, PTEN, RAD1, RAD23A, RAD51, RALB, RALGDS, RAN, RANBP2, RAP1A, RARA, RASA1, RASD2, RB1, RB1CC1, RBBP4, RBBP7, RBM39, RBPJ, RELA, RELB, REST, RGS2, RIPK1, RNF41, RPA1, RPA2, RPL22, RPL26, RPL35A, RPP14, RPS25, RPS4Y1, RPS6KA1, RPS6KA3, RPS8, RUNX1, RUNX1T1, RUVBL2, RXRA, RYBP, S100B, SAP130, SAP30, SAT1, SEH1L, SERPINH1, SERTAD1, SET, SETD7, SETDB1, SF1, SFPQ, SH3GL2, SH3GL3, SIN3A, SIN3B, SIRT1, SKP2, SMAD1, SMAD2, SMAD4, SMARCA2, SMARCA4, SMARCA5, SMARCAD1, SMARCB1, SMARCC1, SMARCC2, SMARCD2, SMARCE1, SMC1A, SMC3, SMN1, SNCA, SND1, SNIP1, SNRPN, SNW1, SP1, SPIB, SPTBN1, SQSTM1, SRC, SREBF1, SRF, SRP14, SRRM1, SRRM2, STAT2, STIP1, STUB1, SUB1, SUMO1, SUMO2, SUMO3, SUMO4, SUPT7L, SUV39H1, SUZ12, SYK, TAB2, TADA2A, TADA3, TAF10, TAF12, TAF13, TAF1A, TAF1D, TAF4, TAF5, TAF5L, TAF6, TAF8, TAF9, TAL1, TBK1, TBP, TBPL2, TCEA1, TCF12, TCF4, TCF7L2, TELO2, TEP1, TERF1, TERF2, TFCP2, THRA, THRB, TK1, TLE1, TMPO, TNFAIP3, TNFRSF10B, TNFRSF1A, TNIP2, TOP1, TP53, TP73, TRADD, TRAF1, TRIM27, TTK, TUBA1A, UBC, UBE2I, UBE2J1, UBE2L3, UBE2N, UBE3A, UBQLN1, UBR5, UBTF, UHRF2, UIMC1, UNC119, USF1, USP11, USP42, USP7, UTP14A, VAV1, VDR, VHL, VIM, WDR48, WWOX, XRCC4, XRCC5, XRCC6, YWHAQ, YWHAZ, ZBTB16, ZBTB7A, ZHX1, ZMYM2, ZMYND11

Column: pone.0064838.s001.xls-mHTT-HNRNPK
Genes (440): ABCA1, AIRE, AKT1, ANAPC2, ANXA1, APBB1IP, APC, AR, ARHGDIA, ARID2, ATF2, ATF6, ATM, ATR, ATRX, ATXN7, BABAM2, BACH1, BAIAP2L1, BANF1, BANP, BARD1, BAZ1B, BCL11B, BCL2, BCL2L1, BCL6, BCR, BICRA, BID, BIRC2, BIRC5, BLM, BTAF1, BTRC, C1QBP, CALM1, CARM1, CARS1, CASP1, CASP10, CASP2, CASP8, CBX5, CCL18, CCNA2, CCNB1, CCND1, CCNE1, CCNH, CD4, CDC16, CDC20, CDC42, CDC73, CDK1, CDK2, CDK3, CDK4, CDK5RAP2, CDK8, CDK9, CDKN1A, CDKN2A, CEBPB, CEBPZ, CHAF1A, CHD3, CHD8, CHEK1, CHEK2, CITED1, CLINT1, COPS2, COPS5, CPSF1, CRADD, CREBBP, CRMP1, CSNK2A1, CSNK2B, CSTF2, CTBP1, CTCF, CTNNB1, CTTN, CUL1, DAPK1, DAXX, DBNL, DDX5, DNM1L, DNM2, DNMT1, DOT1L, DRAP1, DVL2, E2F1, EEF1A1, EGFR, EHMT2, EIF3C, EIF4EBP1, ELF1, ELL, EP300, ERCC2, ERCC3, ERCC6, ESR1, ESR2, ETS1, EZH2, EZR, FAF1, FAS, FEZ1, FIS1, FN1, FOS, FOXO1, FOXO4, FUS, FXYD6, GADD45A, GAS7, GIT1, GOPC, GPS2, GRB2, GRB7, GRIN2B, GRK5, GSK3B, GTF2A1, GTF2B, GTF2F1, GTF2F2, GTF3C5, H2AX, H3-3A, H3-4, H3C1, H4C1, HABP4, HAP1, HCFC1, HDAC1, HDAC2, HDAC3, HDAC4, HDAC5, HDAC7, HDGF, HERC2, HERPUD1, HGS, HIF1A, HIPK2, HIPK3, HMOX2, HNRNPK, HOXA9, HOXB7, HSP90AA1, HSPA1A, HSPA4, HSPA5, HSPA8, HUWE1, ID2, IKBKG, IKZF4, ILF3, IMMT, ING5, INSIG2, IRF2, IRF3, IRF8, IRF9, IRS1, ITCH, JADE2, JUN, KAT2B, KDM5A, KLF6, KMT2A, KPNA2, KPNB1, LAMA3, LDB1, LIG3, LRIF1, MAGED1, MAP1LC3B, MAP3K5, MAPK1, MAPK14, MAPK3, MAPK8, MBD2, MBD3, MDM2, MED1, MED25, MEF2C, MEF2D, MEN1, MGMT, MLLT3, MORF4L1, MORF4L2, MSH2, MSH6, MTA2, MXD1, MXD3, MYC, MYH9, MYOD1, NBN, NCOA1, NCOA2, NCOA3, NCOA6, NCOR1, NCOR2, NDN, NDRG1, NEDD8, NFATC2, NFE2L2, NFKBIA, NFKBIZ, NFYA, NFYB, NFYC, NGFR, NIPSNAP3A, NONO, NOTCH1, NPAT, NPM1, NR0B2, NR2E3, NR2F1, NR3C1, NR5A1, NSD2, NTRK1, NUDT21, OGT, ONECUT1, OPRM1, OPTN, ORC2, PA2G4, PACSIN2, PARK7, PARP1, PCK1, PCNA, PDGFRB, PDIA2, PDPK1, PELP1, PHF1, PIDD1, PKM, PLCG1, PML, POLR2A, POT1, POU5F1, PPARG, PPOX, PPP4C, PRAM1, PRDX1, PRKAA2, PRKCA, PRKCI, PRKDC, PRKG1, PRKN, PRMT1, PSMA3, PSMC3, PSMD2, PSMD4, PTEN, PTGES3, PTK2, QTRT1, RAD23B, RAD51, RAG1, RANBP2, RAP1B, RARA, RB1, RBBP4, RBBP7, RBM5, RBPJ, RCC1, RELA, RER1, RFWD3, RICTOR, RLIM, RNF146, RNF20, RPL23A, RPS10, RPS6, RPS6KA5, RPS6KB1, RPTOR, RRN3, RUNX1, RUNX2, RUVBL2, SAP30, SARNP, SATB1, SERTAD1, SET, SETDB1, SF1, SFN, SFPQ, SIN3A, SIN3B, SIRT1, SIVA1, SKIL, SLC11A2, SMAD1, SMAD2, SMAD3, SMARCA4, SMARCAD1, SMARCC1, SMARCD2, SMARCE1, SMC1A, SMN1, SMURF1, SMYD2, SNW1, SP1, SPI1, SPTBN1, SRC, SRRM1, SRRM2, STAT1, STAT3, STAT6, SUMO1, SUMO2, SUMO3, SUMO4, SUPT3H, TADA2A, TAF1, TAF10, TAF11, TAF13, TAF1B, TAF2, TAF6, TAF6L, TAF7, TBC1D7, TBK1, TBP, TCEA1, TCF7L2, TELO2, TERF2, TFDP1, THRA, TK1, TLE1, TLX3, TNFRSF1A, TNNT3, TOLLIP, TOMM20, TOP1, TOP2A, TOP2B, TP53, TP53BP1, TP73, TRAF1, TRAF2, TRAF6, TRIM24, TRIM27, TRIM28, TRIM63, TRRAP, TUBA1A, UBC, UBE2N, UBR5, UCHL5, UFD1, UNC119, USF1, USP10, USP11, USP2, USP20, USP22, USP7, UTP14A, VDR, VHL, VIM, VRK2, WBP4, WDR48, WDR5, WIPF1, WRN, XIAP, XRCC1, XRCC5, XRCC6, YWHAQ, YWHAZ, YY1, ZBTB16, ZNF24

Column: pone.0064838.s001.xls-mHTT-SUMO2
Genes (399): ABL1, AIRE, AKAP8L, AKT1, ANXA4, APAF1, APP, APPBP2, AR, ARAP1, ARHGDIA, ARID4A, ARID4B, ATF1, ATF3, ATF6B, ATM, ATP6V1E1, ATR, ATXN3, ATXN7, AXIN1, BACH1, BAK1, BANF1, BARD1, BAX, BAZ1B, BCL2, BCL2L1, BCL6, BCOR, BCR, BECN1, BIRC2, BLM, BRCA1, BRCA2, BRD4, BRD8, BTBD2, CALM1, CAMK2A, CASP10, CASP3, CASP8, CASP8AP2, CBX5, CCNA1, CCNE1, CD4, CDC14A, CDC20, CDC27, CDC5L, CDH1, CDK2, CDK4, CDK5, CDK7, CDK9, CDKN2A, CEBPB, CEBPD, CHD1L, CHD3, CHD8, CHUK, CLINT1, COPS5, CPSF1, CPSF2, CPSF6, CRADD, CREBBP, CREM, CRMP1, CRX, CSK, CSNK2A1, CSNK2B, CTBP1, CTNNB1, CUL1, CUX1, DACH1, DAXX, DDX17, DDX21, DEDD2, DEK, DNAJC3, DNM1, DNMT1, DNMT3B, DNTT, DPPA4, E2F1, EBNA1BP2, EEF1A1, EHMT2, EIF2AK2, EIF3F, EIF6, EMD, EP300, EPAS1, EPS15, ERCC3, ESR1, ESR2, ETS1, ETS2, EWSR1, EZH2, FADD, FAF1, FBXW7, FKBP4, FN1, FOS, FOSL1, FOXM1, FOXO3, FUS, G3BP2, GABARAPL1, GADD45A, GADD45G, GAPDH, GATA1, GATA4, GIT1, GPHN, GPS2, GRB2, GSE1, GSK3B, GSTM4, GTF2A1, GTF2B, GTF2F2, GTF2H1, GTF2I, GZMA, H2AC20, H2AX, H3-3A, H3-4, H4C1, HABP4, HAP1, HDAC1, HDAC2, HDAC3, HDAC4, HDAC5, HDAC7, HDAC9, HDGF, HERPUD1, HGS, HIF1A, HIP1, HIPK2, HMMR, HNF1A, HNRNPCL1, HOXD4, HSP90AA1, HSPA1A, HSPA4, HSPA8, HSPB1, ID2, IGF1R, IKBKB, IKBKG, IKZF1, ILF2, IQGAP1, IRS1, JUN, KAT2A, KAT2B, KAT8, KCNE3, KDM1A, KLF6, KMT2A, LMO2, LRIF1, MAP1LC3A, MAP3K14, MAPK1, MAPK8, MAVS, MDM2, MECOM, MECP2, MED1, MED17, MED21, MEF2C, MEN1, MICALL1, MIEF2, MKNK1, MLF2, MLLT1, MSH2, MSN, MTA1, MYB, MYC, MYCBP2, NBN, NCOA1, NCOA2, NCOA3, NCOA6, NCOR1, NCOR2, NEDD8, NFKB1, NFYA, NGFR, NIPSNAP3A, NPM1, NR1H2, NR3C1, NR4A1, NR5A1, NUDT21, ORC2, ORC4, ORC6, P4HB, PACSIN1, PACSIN3, PAPOLA, PARP1, PCBD1, PCK1, PCNA, PCNT, PIAS1, PIAS3, PIDD1, PLCG1, POLR2A, PPA1, PPARG, PPARGC1A, PPP4C, PRAM1, PRKAA1, PRKCZ, PRKDC, PRKN, PRMT1, PRR5, PSMC2, PSMC3, PSMC5, PSMD10, PSMD4, PSME3, PTEN, PTK2, PYGO2, RAD23A, RAD23B, RAF1, RAN, RARA, RASD2, RB1, RBBP4, RBBP5, RBBP7, RELA, RHOA, RIPK1, RLIM, RNF185, RPL11, RPL35A, RPS15A, RPS6KB1, RUNX2, RUVBL2, RXRA, RYBP, SAP25, SETDB1, SFN, SFPQ, SH3GL3, SIM2, SIN3A, SIN3B, SIRT1, SIRT3, SKP2, SLX1B, SMAD1, SMAD2, SMAD3, SMAD4, SMARCA2, SMARCA4, SMARCA5, SMARCB1, SMARCC1, SMARCC2, SMARCD2, SMARCE1, SMN1, SNAPC4, SNCA, SNW1, SP1, SRC, SREBF1, SRRM1, SRRM2, STAT3, STK11, STUB1, SUMO1, SUMO2, SUMO3, SUMO4, SUPT3H, SYK, SYNJ1, TAF1, TAF11, TAF12, TAF13, TAF15, TAF1C, TAF1D, TAF3, TAF6, TAF7, TAF7L, TBK1, TBP, TCEA1, TCF4, TERF1, TERF2, TERF2IP, TFCP2, TGIF1, TGM2, TLE1, TNFRSF10B, TOP1, TP53, TP53BP1, TPT1, TRAF2, TRAF6, TRIM27, TRIM28, TRIM63, TRRAP, TSC1, TTI1, TTK, UBC, UBE2I, UBE2L3, UBE3A, UBTF, UCHL5, UNC119, USP11, USP2, USP7, UTP14A, VHL, VIM, WAS, WDR5, XRCC5, XRCC6, YWHAQ, YWHAZ, YY1, ZBTB16, ZHX1, ZNF20, ZNF24, ZNF639, ZNF746
